Paper: PMC10163879
Source: Rummagene, which extracts columns of genes from supplementary tables. Genes are given as human symbols even where the study used another organism, and not in the table's order.

Column: idr-16-2653.nxml--Gene
Caption: the single-point method (data not shown). According to predesigned SNP selection strategies, 7 SNPs (**Table 2**)  The Selected SNPs for Replication GenotypingELP4PLXNA2BNDFEEF1A1P5TBX5HLA-DQA2SYN3
Genes (5): SYN3 PLXNA2 TBX5 HLA-DQA2 ELP4
